Gene lists read by software from the paper's tables and supplementary files (Rummagene). Names were converted to human gene symbols, whatever the organism studied; row order is not kept.

Genes (12): TJP1, CTNNB1, GAPDH, CDKN1A, MERTK, BEST1, LRAT, KRT18, PAX6, RPE65, MITF, RLBP1
Column: 41419_2018_481_MOESM2_ESM.docx-0-Table_S2_Primers_used_in_this_study
Caption: sites were used to generate the AcFlag-CDKN1A plasmid with primers listed in Supplementary Table **S2**  Supplementary Table S2

Paper: PMC5906557
